Paper: PMC6848809
Source: Rummagene, which extracts columns of genes from supplementary tables. Genes are given as human symbols even where the study used another organism, and not in the table's order.

Column: FSN3-7-3827.nxml--Genes
Caption: R. rosea HRE modulated the pool of stress‐responsive genes described by Datson et al. (**2**)  Expression of stress‐responsive genes in the hippocampus, prefrontal cortex, and amygdala of adult mice having received a R. rosea HRE or glycerin (control) supplement by daily gavage for 2 weeksp ValueNEFLPPP3CAND2TUBB2PFN1MAOAPER1SGK1ATOX1DNCIC1SIRT2LIS1ND4LAPOEHSD11bFKBP1aCSNK2A1MAPK1LIMK1KIF5CGPM6ABHLHB2GPX1ODC1ITPR1
Genes (22): APOE ATOX1 BHLHE40 CSNK2A1 DYNC1I1 GPM6A GPX1 ITPR1 KIF5C LIMK1 MAOA MAPK1 MT-ND2 MT-ND4L NEFL ODC1 PAFAH1B1 PER1 PFN1 PPP3CA SGK1 SIRT2
